Paper: PMC6750952
Source: Rummagene, which extracts columns of genes from supplementary tables. Genes are given as human symbols even where the study used another organism, and not in the table's order.

Column: v1.xml-TABLE_1-Gene_Name
Genes (6): BDNF, COMT, DRD2, GCH1, MTHFR, MTR
